Gene lists read by software from the paper's tables and supplementary files (Rummagene). Names were converted to human gene symbols, whatever the organism studied; row order is not kept.

Genes (5): GRIN2A, DPP9, BRCA1, RPGRIP1, SLC39A4
Column: KEPI_16_1809852.nxml--Gene
Caption: cg02583091, cg18246227, which encodes a zinc transporter with high expression in intestinal cell membranes (**Table 2**)  Top ten differentially methylated probes ordered by adjusted p valueDPP9RPGRIP1GRIN2ABRCA1SLC39A4

Paper: PMC8078743
